Paper: PMC12261794
Gene lists read by software from the paper's tables and supplementary files (Rummagene). Names were converted to human gene symbols, whatever the organism studied; row order is not kept.

Column: 13073_2025_1503_MOESM1_ESM.pdf-0-GPRC5D
Genes (34): ADAM10, ARHGAP45, BTN3A1, BTN3A2, CCR2, CD37, CD38, CD79A, CD79B, DYNC1H1, FCGR2B, FCRL5, FMNL1, HLA-DOB, IFNAR2, IL2RG, IQGAP1, ITGA4, ITGA6, ITGB7, LAX1, LY9, MAN2A1, MIA3, P2RX1, RNF149, RNF213, SELPLG, SEMA4A, SLAMF1, SLC1A4, TFRC, TM9SF3, TNFRSF13B

Column: 13073_2025_1503_MOESM1_ESM.pdf-0-GPRC5D_1
Genes (33): ADAM10, ARHGAP45, BTN3A1, BTN3A2, CCR2, CD37, CD38, CD79A, CD79B, DYNC1H1, FCGR2B, FCRL5, FMNL1, HLA-DOB, IFNAR2, IL2RG, IQGAP1, ITGA4, ITGA6, ITGB7, LAX1, LY9, MIA3, P2RX1, RNF149, RNF213, SELPLG, SEMA4A, SLAMF1, SLC1A4, TFRC, TM9SF3, TNFRSF13B

Column: 13073_2025_1503_MOESM1_ESM.pdf-1-UTRN_ZDHHC5
Genes (16): ADAM19, BTLA, CD40, GINM1, IL5RA, ITGA8, ITGAL, LILRB1, LMBR1L, LRPPRC, NCKAP1L, P2RX4, PARP14, SLC38A1, SLC5A6, STX4

Column: 13073_2025_1503_MOESM1_ESM.pdf-1-CD200
Genes (16): ADAM19, BTLA, CD40, GINM1, IL5RA, ITGA8, LILRB1, LMBR1L, LRPPRC, NCKAP1L, P2RX4, PARP14, SLC38A1, SLC5A6, STX4, ZDHHC5

Column: 13073_2025_1503_MOESM2_ESM.xlsx-Table_S2-Gene
Genes (98): ABCA7, ADAM10, ADAM19, ADAM28, ALCAM, ARHGAP45, BMPR2, BTLA, BTN3A1, BTN3A2, BTN3A3, CCR2, CD180, CD200, CD27, CD37, CD38, CD40, CD48, CD53, CD79A, CD79B, CMTM7, CPD, CYFIP1, DOCK2, DOCK8, DYNC1H1, EVI2B, FCGR2B, FCRL2, FCRL5, FMNL1, GINM1, GPRC5D, HLA-DOB, ICAM3, IFNAR2, IGF2R, IL10RA, IL2RG, IL5RA, IL6R, INSR, IQGAP1, ITGA4, ITGA6, ITGA8, ITGAE, ITGAL, ITGB7, LAX1, LDLR, LILRB1, LMBR1L, LNPEP, LRPPRC, LRRC8D, LY9, MAN2A1, MIA3, MR1, NCKAP1L, NF1, NOTCH2, P2RX1, P2RX4, PARP14, PRKDC, RNF149, RNF213, ROCK1, SELPLG, SEMA4A, SLAMF1, SLAMF7, SLC12A6, SLC16A1, SLC1A4, SLC31A1, SLC38A1, SLC52A2, SLC5A6, SLC7A6, SPN, STK10, STT3A, STX4, TFRC, TLR1, TM2D2, TM9SF3, TMED7, TMEM245, TNFRSF13B, TNFRSF17, UTRN, ZDHHC5

Column: 13073_2025_1503_MOESM2_ESM.xlsx-Table_S3-gene
Genes (120): ABCA7, ABCG2, ADAM10, ADAM19, ADAM28, ADAM8, ALCAM, ARHGAP45, BMPR2, BTLA, BTN3A1, BTN3A2, BTN3A3, CCR1, CCR2, CD109, CD180, CD200, CD27, CD28, CD37, CD38, CD40, CD48, CD53, CD79A, CD79B, CD86, CLEC7A, CMTM7, CPD, CX3CR1, CYFIP1, DOCK10, DOCK2, DOCK8, DYNC1H1, EVI2B, FCGR2B, FCRL2, FCRL5, FMNL1, GINM1, GPRC5D, HLA-DOB, ICAM3, IFNAR2, IGF2R, IL10RA, IL2RG, IL5RA, IL6R, INSR, IQGAP1, ITGA4, ITGA6, ITGA8, ITGAE, ITGAL, ITGB7, LAIR1, LAX1, LDLR, LILRB1, LILRB4, LMBR1L, LNPEP, LRPPRC, LRRC8D, LY9, MAN2A1, MERTK, MIA3, MR1, MS4A1, MS4A6A, NCKAP1L, NF1, NOTCH2, P2RX1, P2RX4, PARP14, PRKDC, PTPRC, PTPRG, RNF149, RNF213, ROBO3, ROCK1, SELPLG, SEMA4A, SLAMF1, SLAMF6, SLAMF7, SLC12A6, SLC16A1, SLC1A4, SLC2A5, SLC31A1, SLC38A1, SLC52A2, SLC5A6, SLC7A6, SPN, STK10, STT3A, STX4, TFRC, TLR1, TLR4, TM2D2, TM9SF3, TMED7, TMEM245, TNFRSF13B, TNFRSF17, TNFRSF18, TRPV2, UTRN, ZDHHC5

Column: 13073_2025_1503_MOESM2_ESM.xlsx-Table_S4-gene
Genes (125): ABCA7, ABCG2, ADAM10, ADAM19, ADAM28, ADAM8, ALCAM, ANTXR2, ARHGAP45, BMPR2, BTLA, BTN3A1, BTN3A2, BTN3A3, CCR1, CCR2, CD109, CD180, CD200, CD200R1, CD27, CD28, CD300A, CD37, CD38, CD40, CD48, CD53, CD58, CD79A, CD79B, CD86, CLEC7A, CMTM7, CPD, CX3CR1, CYFIP1, DOCK2, DOCK8, DYNC1H1, EVI2B, F2R, FCGR2B, FCRL2, FCRL5, FMNL1, GINM1, GPRC5D, HLA-DOB, ICAM3, IFNAR2, IGF2R, IL10RA, IL27RA, IL2RG, IL5RA, IL6R, INSR, IQGAP1, ITGA4, ITGA6, ITGA8, ITGAE, ITGAL, ITGB7, LAIR1, LAX1, LDLR, LILRB1, LILRB4, LMBR1L, LNPEP, LRPPRC, LRRC8D, LY75, LY9, MAN2A1, MERTK, MIA3, MR1, MS4A1, NCKAP1L, NF1, NOTCH2, P2RX1, P2RX4, PARP14, PRKDC, PTPRC, PTPRG, PTPRK, RNF149, RNF213, ROBO3, ROCK1, SELPLG, SEMA4A, SIRPB1, SLAMF1, SLAMF6, SLAMF7, SLC12A6, SLC16A1, SLC1A4, SLC2A5, SLC31A1, SLC38A1, SLC52A2, SLC5A6, SLC7A6, SPN, STK10, STT3A, STX4, TFRC, TLR1, TLR4, TM2D2, TM9SF3, TMED7, TMEM245, TNFRSF13B, TNFRSF17, UTRN, ZDHHC5

Column: 13073_2025_1503_MOESM2_ESM.xlsx-Table_S5-GENES
Genes (67): ABCA7, ADAM10, ADAM19, ADAM28, ARHGAP45, BMPR2, BTLA, BTN3A1, BTN3A2, BTN3A3, CD27, CD37, CD38, CD48, CD53, CYFIP1, DOCK2, DOCK8, DYNC1H1, FCRL2, FCRL5, GINM1, GPRC5D, HLA-DOB, ICAM3, IGF2R, IL10RA, IL27RA, INSR, IQGAP1, ITGA4, ITGA6, ITGA8, ITGAE, ITGAL, ITGB7, LDLR, LILRB1, LMBR1L, LRPPRC, LY9, MAN2A1, MERTK, MIA3, NCKAP1L, NF1, P2RX1, PARP14, PRKDC, RNF149, RNF213, ROCK1, SEMA4A, SLAMF7, SLC12A6, SLC1A4, SLC2A5, SLC38A1, STK10, STT3A, STX4, TFRC, TLR1, TM9SF3, TMEM245, TNFRSF13B, UTRN
